Paper: PMC7001228
Gene lists read by software from the paper's tables and supplementary files (Rummagene). Names were converted to human gene symbols, whatever the organism studied; row order is not kept.

Column: 13036_2020_Article_226.nxml--Gene
Caption: chain reaction (RT-PCR) was similar to LDH slice preparation. All studies were performed with P**1**  Forward and reverse primer sequences for RT-PCRGAPDHIL-1βIL-6TNF-αDlg4EGR1nNOSHMOX1GCLMSOD1
Genes (7): EGR1, IL6, HMOX1, SOD1, NOS1, GAPDH, GCLM
